Paper: PMC13578202
Source: Rummagene, which extracts columns of genes from supplementary tables. Genes are given as human symbols even where the study used another organism, and not in the table's order.

Column: 12672_2026_5700_MOESM4_ESM.xlsx-Palmitoylation_Candidates-Symbol; 12672_2026_5700_MOESM4_ESM.xlsx-Palmitoylation_Candidates-main_gene_name
Genes (28): APH1A, ARID3A, BAX, BMPR1A, CCT2, CCT3, CCT4, CCT5, CKAP4, DNAJC5, EZH2, FBXO10, FLOT1, GRK6, HRAS, KCNIP2, MAVS, MICA, NPC1, PI4K2A, PTK2, RAC1, RPL10A, RPS11, SCRIB, TEAD3, YKT6, ZDHHC6
